Paper: PMC13602608
Gene lists read by software from the paper's tables and supplementary files (Rummagene). Names were converted to human gene symbols, whatever the organism studied; row order is not kept.

Column: 41065_2026_707_MOESM4_ESM.xlsx-Sheet1-Candidate_genes
Genes (66): S100A12 CCL27 PI3 ARSF WIF1 KRT6A OASL IGFL1 SLC6A14 S100A9 BTC TCN1 KRT77 HS3ST6 KLK6 DLGAP5 LCE3D CNFN TMPRSS11D LTF LAMP3 CKS2 GDPD3 CMPK2 TGM1 LCN2 GPR15LG IRF7 IL36RN TGM3 ADAMDEC1 IFI6 RRM2 SPRR1B CXCR2 WNT5A CCL20 PDZK1IP1 GJB2 MMP12 GZMB UPP1 ALOX12B S100A7 AKR1B10 TMEM45B CHRNA9 OAS1 SPRR2G SPRR3 ISG15 RHCG SERPINB3 CXCL1 MX1 CHI3L2 IL36G IFI27 SPRR2B PRSS27 KLK10 MPZL2 ATP12A C5orf46 SERPINB4 KRT16

Column: 41065_2026_707_MOESM5_ESM.xlsx-Sheet1-LASSO-feature_genes
Genes (47): SPRR1B GDPD3 RHCG CHI3L2 AKR1B10 WIF1 SERPINB4 GJB2 PI3 LAMP3 IFI27 ARSF CCL27 ADAMDEC1 GPR15LG IL36RN CNFN S100A7 RRM2 SPRR2G MMP12 IL36G GZMB IRF7 S100A12 DLGAP5 SPRR2B SPRR3 KRT6A LTF BTC IGFL1 KRT16 HS3ST6 WNT5A KRT77 TGM1 LCN2 TCN1 TMEM45B LCE3D S100A9 CKS2 MPZL2 C5orf46 PDZK1IP1 SERPINB3
